Paper: PMC11720651
Gene lists read by software from the paper's tables and supplementary files (Rummagene). Names were converted to human gene symbols, whatever the organism studied; row order is not kept.

Column: cancers-17-00082.nxml-Table_3-FGFR
Genes (5): FGFR2 FGFR3 DIO2 FGFR1 FGFR4

Column: cancers-17-00082.nxml-Table_1-Subfamily
Genes (20): FGF20 FGF21 FGF9 FGF23 FGF16 FGF4 FGF6 FGF12 FGF5 FGF22 FGF17 FGF8 FGF1 FGF10 FGF11 FGF18 FGF2 FGF7 FGF14 FGF13

Column: cancers-17-00082.nxml-Table_2-Subfamily
Genes (16): FGF6 FGF10 FGF20 FGF8 FGF4 FGF9 FGF22 FGF7 FGF21 FGF23 FGF16 FGF18 FGF5 FGF1 FGF2 FGF17
